Paper: PMC6451309 (part 3 of 4)
Source: Rummagene, which extracts columns of genes from supplementary tables. Genes are given as human symbols even where the study used another organism, and not in the table's order.

Column: 12885_2019_5537_MOESM2_ESM.xlsx-H3K4_BL_vs_DLBCLneg-X
Genes (888): SYNE4, CYS1, PLPP4, PLAAT4, PSAP, EPHA6, BCL11B, LRRC14B, ADAT3, FCMR, SLC1A3, PHF24, TBXA2R, RSPH4A, C10orf67, RLN2, PBX4, ZFAND1, CAPN12, STAT5A, PCDHGB5, JUP, PRXL2C, ETV5, AKR1B15, ZFP30, IFRD1, CSMD3, PLCB2, UCP1, DDX41, HOXC8, CACNA1S, CASP4, CHRNB1, TAS1R3, SLC24A3, PDE1B, CHGA, RTP4, PIF1, ZNF197, PDE8B, EDN1, SLFN13, TACC2, GPR18, BMERB1, AFAP1, THBS1, PLEKHA4, ARHGAP32, CCDC184, TEAD1, DENND5A, ABCA10, ANKRD53, HTR3A, GNG13, MYF6, CKM, AVPI1, IRAG2, KCNB2, TGFA, TRIM59, LDB3, SAMD8, GALNT18, COL9A3, ZNF329, ARHGAP39, DLL1, CDH22, TREML2, NUDT2, WASF3, RNF130, GPR82, DLG3, NT5C1A, SNAI3, SOAT2, NUDT11, EPSTI1, CD14, GRIN3B, CACNA2D3, OLFML2B, LRRC53, DSG2, FCHO1, IL2, TENT5A, WIPF1, UNC13D, ST6GALNAC6, PRR18, SLC5A5, HAAO, TEAD2, PPAN-P2RY11, DBNDD2, ASB16, ACTL8, XKRX, IGFBP7, HES5, LARGE2, PTGR1, IL17C, MYO3B, SIPA1L2, NADK, HLF, P2RY13, MAP3K15, GRIN2C, CCDC73, VPS72, ZNF630, NSUN7, GAD2, TSPAN14, GPATCH2, KLHL30, ARHGEF25, FHIT, HAP1, CFAP300, ZNF518B, FAM110A, BCAM, ADGRD2, SMAP2, MT1F, ITM2C, NMU, ZNF234, FUT7, ZNF433, ADAMTSL2, ERN1, C3AR1, ZNF292, TRIM61, TMEM178A, AQP5, H3C6, ANXA6, CTHRC1, EMILIN2, PLA2G2D, RAB11FIP4, CABYR, KCNK1, SCN3B, PCDHB12, LTBP4, EXPH5, PTK7, FAM177B, GASK1B, TTC38, FRMD5, MTSS2, GOLGA8B, EID3, INA, POGLUT3, ARMC5, CACNA1G, BACE1, BANP, TMEM158, IL22RA1, SOX4, POLE, CCDC183, SPSB4, H2BC18, HSPB1, MFSD2B, THNSL1, RANBP3L, BLVRA, TPD52, GIPC1, ESAM, GBP1, NID1, MARK1, HBS1L, CCDC187, OGDHL, ADGRE5, C1QL3, KCNJ8, CDKL2, NOG, SERPINH1, TCEAL3, CHRNE, LIN28B, ZNF689, VWA5A, TYW3, REC8, PPP1R17, PHLPP1, FHDC1, CCND3, SLURP1, LUM, CBR1, SPP1, VAMP5, TTC39C, VPREB1, ALKBH8, NKAIN1, ADRB2, ZP3, ZNF629, GET4, DTX3, FCER2, ZNF221, CEP85L, SYNPO2, FOXE1, ITGA9, P2RY2, FNDC10, CCDC177, CNN3, CIART, DGKG, BCAT1, UTRN, ARHGAP10, PCDHGB3, SPOCD1, ZNF540, TOGARAM2, LHX9, VPS4B, KRTCAP3, CEMIP, ZNF789, PCBD2, THNSL2, KRT18, CD200R1, ARPP21, PLEKHH2, LOC124906010, MYRIP, SLC68A1, EFHC2, ICAM2, ANGPT1, CHST6, AVPR2, NTF3, RGS9, SERPINB6, SAXO3, TBXT, TPRN, SETD4, TNFSF14, SNPH, GRIK3, CYB561, IL15, PIANP, SLC6A4, CASP10, ELMOD1, KLRC3, KCNQ4, SP9, GEM, HNF4G, ASAP1, CTNNA3, FRZB, CDO1, CCDC149, TLR7, RNF43, DDO, SELPLG, NLGN1, PROCR, BAIAP2L1, RHBDD2, NAIF1, SETD7, FAM50B, VWA1, MID2, CALCA, ACOT4, FSBP, DMRT1, MEGF6, CRACDL, TSC22D3, IGDCC3, NCKAP1, LGALS9, DUSP4, SERPINA11, ACVR1C, GJA3, C1QTNF1, IFI44L, IL13RA1, H3C13, ADCY5, H2BC3, ZNF773, PSTPIP2, C3orf62, ZNF154, HMX2, TSPAN12, COL8A2, FMN1, IRF6, GADD45G, CRH, NCAM1, GNG8, UNC13B, CCDC87, CASP1, SLAMF7, MCOLN3, SLC4A4, DNAJB6, HOXB9, KCNK12, AEBP1, CNTNAP4, EVC2, LRRC4, UST, DLX3, RELB, HACD4, GALM, GDF7, TTC22, GABBR1, GRAMD2A, CYP2J2, ENPP7, S100A6, LINGO1, MAP1LC3B2, AS3MT, NCALD, JAM3, GSTM2, SLC16A4, KLRK1, SRSF10, SV2A, FNDC5, EPHB2, ANKS1B, KCNC1, CYTH4, MAP6, SOX9, LRP1B, SULT1A2, LAT, ECEL1, RPS11, KLRD1, IL40, SLC7A8, MX2, RIMS1, MSX1, CDK20, GUCY2D, SYN3, SYT12, FOXA3, SUGP2, GRTP1, WSCD2, GP1BB, SALL2, FOXI3, MEIS3, AMOTL2, CAV1, CARNS1, SHISA9, ZKSCAN7, LFNG, EPHB3, GNG7, ITGB1, TLX2, GPR62, BANF1, EFNA1, BEX5, BTC, RUMY1, TMEM244, PHLDB1, SHANK2, FPR2, GARNL3, GNG4, AK1, DHH, RAB20, AICDA, NIBAN1, NUB1, TAMALIN, BEND5, MET, AHNAK, TTC24, TFDP1, HELZ2, SEMA7A, SNAI2, STAC2, GFI1, RSPO3, FSTL1, OCLN, TFAP2A, SLC11A2, TAGLN3, SH2D3C, ODAPH, PYHIN1, PTGER4, CEL, FAM120B, RSPH9, MYOF, CDK18, RGS7, TRIM55, GM2A, C5orf47, LST1, C20orf96, ANKAR, RASGRF2, ARHGEF39, PDZRN4, HBM, BBC3, SLC16A11, EVPL, RASGRF1, SPATA6L, NPB, MAGI1, QPCT, TBX21, NXPH3, TNNI2, STAT4, CHRNB2, LCN8, RAB27B, NUDT10, PPP2R1B, NFATC2, PCDHA8, NOVA2, ELMO1, MYMX, ROR1, HPSE2, ARMH1, KCNQ3, LRRC25, RAB13, GPR88, ANK1, LPAR5, SLA2, LCK, TTYH3, BCOR, TUFT1, ANK3, QRSL1, PILRA, KCNN2, FBXO47, INF2, GP5, IMPACT, VAV1, GXYLT2, CLDN3, SYTL3, GREM2, ELOVL4, DNAAF11, SLC1A1, RMI1, CHCHD10, TBC1D8B, TERT, ZAP70, FES, OSBPL10, VCAN, S100A2, ZDHHC1, NCF2, ADGRG5, AIF1, SUSD3, KANK2, HDAC1, CCR6, CWF19L2, KCNJ12, SCARB1, EDA2R, SATB2, TTC28, CADM2, LIMD1, NR3C1, SNRNP25, LSM7, TBC1D30, SLC48A1, YEATS4, GPR173, PCDHGA9, DDX11, RHBG, ASMTL, ZNF532, NAP1L5, TCEAL1, C1QTNF5, PREX1, PEX10, MT1B, DLK2, TNFSF15, TLE6, ZC3HAV1L, ARSG, ZNF32, SEC11C, TOP1MT, GAREM2, COL11A2, SPEF2, GSX2, ZNF257, SYCE2, FRAS1, REXO5, TNFRSF11A, PRKCH, SLFN12, CCDC74A, GGTA1, ATP6V0A1, ZNF595, THAP10, PERP, C2CD4A, CNGB3, IFIT3, PTCH1, ARHGEF28, FXYD3, SHC4, TRAF3IP3, RMI2, APOL6, HSPA1A, TBR1, LZTS1, TCEAL9, ETV1, UMODL1, ILDR1, SMIM5, SLAMF1, GPR135, GALNT6, GPC5, SHISA8, GPR132, RGS4, INSR, ARGLU1, CRK, SUOX, PCDHB7, RAB3C, CELSR1, NLRP3, APOBR, TMEM235, RAET1E, TMEM178B, GALNT17, IP6K2, FKBP5, SERPINE2, KCTD8, DIO3, NCAM2, FUT4, STUM, ABLIM3, TEX48, NKAIN2, SEMA5B, VWCE, EPS15, GGA2, GSE1, RNLS, TFR2, RNF220, ITGB5, SUB1, PTCRA, BRD1, GPR183, C3orf38, PAPLN, EVC, CILP2, CEP112, PIWIL4, ARX, EPHA10, TP63, CCSER1, CEACAM7, P2RY10, SLC9C2, LRRC75B, LRAT, IGF1, REEP1, SCIMP, METTL27, TNIP3, TTLL6, SLCO4C1, SCN3A, HOXA5, RASGRP2, STS, TMEM130, URI1, POU3F2, DND1, CC2D2A, XDH, SPATA18, SMIM45, C17orf107, RIN1, GATA6, LRP2, RAG2, TUB, SCN2B, PRKD2, TCFL5, PIEZO2, SMIM24, GPNMB, CD302, TNF, PRRT4, GPR150, LZTR1, CD300A, C19orf38, CYP26B1, TMOD2, OVOL3, USP40, NKX3-1, SH3BP2, GPHN, ADGRL1, PPP1R3G, NBEAL1, PTPN22, APOBEC3F, PLEKHD1, INTS12, AHSG, FNDC4, SYT17, C2CD4D, CDRT4, SAMD4A, CHST1, NT5E, MMP24, NCS1, SPX, IL2RG, ART3, CCDC85A, TMT1B, CDC42EP4, HSPA12A, SV2B, FAIM2, REM2, KDELR3, MTUS2, SPINK2, DISC1, ALYREF, NAPSA, PM20D1, DRD1, SIK2, PCDHGA6, CPXM1, METTL9, DNAI3, SLC45A1, KIAA1671, PC, LOC441239, SPACA4, CPNE7, TMOD1, FOCAD, CH25H, PRR15L, CLEC11A, SEPTIN5, ADD2, ZSCAN23, NPR1, DLL3, CCDC152, TMEM92, KCNH4, ADRB1, FAM163B, BCL2L10, CYP1A1, LEFTY2, TNFRSF10C, SRRM3, UBASH3B, WNT1, ALKAL1, WNT9A, PDGFRA, HGF, PMAIP1, VXN, CTBP2, PRMT1, PDLIM1, GSC, RASAL2, XAF1, DGKZ, REM1, NIM1K, RAET1G, ESPNL, NEDD4L, LOC102725191, HEPACAM2, ZNF444, MC4R, SLC35B2, CRPPA, MRPL34, ANKRD63, KRTAP16-1, IGFBP2, PRRG4, CRIP3, LANCL3, HES3, SPTLC3, CD44, SCN9A, NDRG4, RCN1, RNASE6, TCEA3, RNF152, FPGS, IFI44, EVI2B, CLSTN2, HTATIP2, BIN1, APOBEC3G, MAMLD1, LOC124903372, RTL6, NRG2, DMTN, PRODH, ZNF57, RAB17, PPP1R1B, GIMAP2, TMEM74B, SLC22A17, SLC35G2, ASS1, SLC26A1, FLNA, IFITM2, IL20RA, MELTF, ZNF610, F5, ARMCX4, PTPRK, KIF5A, DAND5, RAB33A, CEP97, RBMS1, ZNF300, F13A1, SRC, MAG, CD52, HNRNPLL, GDF1, LAIR1, NNAT, MIOX, HECA, QNG1, MYO5B, SCN5A, ALDH4A1, NEURL3, DLX5, DVL1, SAMD12, THRB, FAXC, BEX2, TM2D3, FOXO3, PDZD9, EFCAB12, CCDC89, VWC2, GMPR, TRPC3, KL, LY9, TM6SF1, HOXB5, APOBEC3B, ADAMTSL4, LGMN

Column: 12885_2019_5537_MOESM2_ESM.xlsx-H3K4_BL_vs_DLBCLneg-ensembl_gene_id
Genes (890): SUB1, TREML2, WNT9A, CHGA, EID3, METTL9, RNF130, TFDP1, RGS4, CCDC89, PIF1, SIK2, SPOCD1, TRIM59, SLC48A1, ETV1, ANK3, NNAT, LSM7, BEX5, ALYREF, CEACAM7, SLAMF7, ZNF197, TLX2, NUDT11, CYS1, EDA2R, CEP85L, GPR82, DNAAF11, GET4, SNRNP25, HEPACAM2, THAP10, NAIF1, CLDN3, KRTCAP3, LY9, DDX11, NEURL3, PRR15L, NDRG4, TAGLN3, GALNT17, ADGRL1, ECEL1, DLK2, GGTA1, NR3C1, VXN, CADM2, EVC, PHF24, CD44, KCNQ4, TNFSF15, APOBEC3F, DVL1, SAMD4A, GPHN, RAB33A, ADRB2, CCDC149, TMEM92, SV2A, TFR2, SCN3A, DSG2, RELB, ESAM, PRKCH, LUM, FOXE1, KLHL30, GXYLT2, RAB3C, ARHGAP10, PC, ITM2C, FES, IL20RA, ESPNL, CELSR1, BCL2L10, IRF6, XDH, PHLPP1, ADGRD2, CEMIP, ZNF540, CDK20, EPS15, DTX3, BEND5, HOXB5, ALDH4A1, TOGARAM2, CNN3, CRIP3, SHANK2, ACTL8, SLC1A3, RNASE6, CIART, GNG13, STAC2, BTC, PTCH1, SNAI3, ELMO1, RAB11FIP4, IFRD1, QNG1, ZC3HAV1L, KIAA1671, MEGF6, TTC39C, ATP6V0A1, VPS4B, NOG, SEC11C, GM2A, FAM120B, VWCE, ART3, AHNAK, HOXC8, PRRG4, H2BC18, CD302, CDK18, ALKBH8, SELPLG, CHST6, C3orf38, KLRC3, CC2D2A, NBEAL1, PYHIN1, APOBEC3B, GADD45G, APOBEC3G, SLFN12, FNDC10, P2RY13, VCAN, LGALS9, CCDC177, NT5E, DIO3, THRB, MCOLN3, RMI2, RGS9, COL9A3, GFI1, MTSS2, GP5, FRZB, C20orf96, MAP1LC3B2, NAPSA, GREM2, PCDHB7, SLC24A3, PDGFRA, MAGI1, F13A1, ST6GALNAC6, KIF5A, CDRT4, INA, SNAI2, TMEM235, JAM3, TM2D3, LOC102725191, RNLS, EVI2B, ANKAR, EPHA10, LZTR1, TTC24, SOAT2, PDLIM1, SUOX, SLA2, FRAS1, LANCL3, SLC5A5, TPRN, TEX48, SLC22A17, AKR1B15, CFAP300, MAP6, HSPB1, LRRC14B, ACVR1C, HNF4G, SRC, TTYH3, TMEM158, CCDC74A, MX2, TTC38, HOXA5, MRPL34, H3C13, HMX2, SCN3B, HAP1, IFI44, FPR2, TLR7, EFNA1, UTRN, AEBP1, PCBD2, PLEKHH2, RANBP3L, ABLIM3, CRH, CHCHD10, INTS12, GIPC1, AK1, SLC9C2, CCDC85A, ADRB1, NADK, ZNF629, MID2, CARNS1, COL11A2, ZDHHC1, EXPH5, SPX, SLC35B2, PCDHA8, ZNF532, HBM, EPHB2, PRXL2C, PIANP, NUB1, RAET1G, EVC2, VAV1, NEDD4L, WSCD2, C2CD4A, OVOL3, CPXM1, AS3MT, GIMAP2, GOLGA8B, CYTH4, HTATIP2, ARX, GRAMD2A, LOC124906010, SUGP2, PCDHGB3, CDKL2, CCDC183, MT1B, CYP1A1, MC4R, ENPP7, SLC45A1, GDF1, ZNF154, SLC7A8, LIMD1, NKAIN2, DAND5, SPP1, ADAT3, ZNF433, TENT5A, C10orf67, LFNG, FCHO1, EPSTI1, SERPINE2, OGDHL, ZNF329, OCLN, SRRM3, STAT5A, TBR1, ARHGEF39, ANXA6, GPR135, PRMT1, FNDC5, KCNN2, GP1BB, TMOD1, KL, GMPR, RIN1, ARGLU1, ZNF518B, SYT17, TGFA, H3C6, FRMD5, FPGS, SERPINB6, DENND5A, PHLDB1, SYNE4, CAPN12, ZNF595, SHISA9, SNPH, FAXC, GALM, ZNF257, SOX4, FBXO47, TBX21, UCP1, PSTPIP2, SMIM24, DDO, ARPP21, MELTF, ETV5, ANGPT1, JUP, C1QTNF5, AMOTL2, TEAD1, C3orf62, INF2, C2CD4D, IGF1, GPR183, IFIT3, REXO5, TYW3, HBS1L, LTBP4, CLEC11A, TMEM74B, SCARB1, GRIN2C, SIPA1L2, WASF3, CYP26B1, ARMC5, KCNJ12, PERP, EDN1, GPR18, NCKAP1, MTUS2, SYTL3, GPC5, WIPF1, HOXB9, PROCR, MYMX, FAM163B, S100A2, ZNF300, KLRK1, DLG3, GPNMB, RSPH9, NPB, DND1, IL2RG, DMRT1, DLX3, HGF, C17orf107, ZFAND1, TBXT, NID1, DNAJB6, UNC13D, PDZD9, AICDA, TCEAL3, GATA6, MET, RASGRP2, SLC1A1, FLNA, BCOR, LAT, NAP1L5, LRRC4, GDF7, CILP2, SMIM5, CD52, FAM177B, HTR3A, FOXI3, PBX4, PPP1R1B, CKM, HSPA1A, ITGA9, TBC1D30, ILDR1, PMAIP1, PLEKHA4, ZNF221, LHX9, KCNB2, GNG8, H2BC3, NXPH3, ZNF444, FMN1, CTBP2, ZNF57, HES5, BAIAP2L1, ODAPH, GABBR1, P2RY2, IFI44L, YEATS4, BCL11B, C1QL3, NKAIN1, LIN28B, SPINK2, PDE8B, CHRNE, DISC1, GAD2, ERN1, HELZ2, CYB561, TNFRSF11A, SLURP1, SLC6A4, LCN8, SETD4, NOVA2, NCS1, IL22RA1, TCFL5, RLN2, KRTAP16-1, S100A6, TSPAN14, VWA5A, CEL, RTL6, MYF6, BANF1, FUT4, ARMH1, SEMA5B, EVPL, SPACA4, EFCAB12, AIF1, IFITM2, NLRP3, LCK, VPREB1, SPATA6L, GBP1, CTHRC1, TRPC3, KLRD1, DLL3, GRIN3B, SCN2B, DBNDD2, ZNF292, UST, PRKD2, FSBP, TMOD2, TMEM178A, DLL1, RBMS1, CCR6, CH25H, FOCAD, ABCA10, GNG7, CASP4, ARHGEF28, CABYR, DLX5, SCN5A, CHRNB2, SLC16A4, FUT7, PPP1R3G, CEP112, PEX10, GAREM2, DNAI3, MAMLD1, RMI1, TMEM130, CACNA1S, GSC, GSTM2, AVPR2, KCTD8, ZNF610, STS, ASB16, CD300A, TACC2, FXYD3, PM20D1, KCNK12, GASK1B, SPATA18, HNRNPLL, PCDHB10, GRTP1, BACE1, ARMCX4, PTCRA, ARHGEF25, MYO3B, TSPAN12, KDELR3, RUMY1, PVRIG, PILRA, AFAP1, TM6SF1, FHIT, IL17C, HAAO, ZNF789, VAMP5, TMT1B, NCF2, KCNH4, KCNQ3, IRAG2, PCDHB12, SYN3, RHBG, ADD2, FOXO3, TAMALIN, FNDC4, LRRC75B, NT5C1A, SMIM45, METTL27, RNF220, SEPTIN5, RASAL2, FHDC1, KCNC1, COL8A2, TTC22, RGS7, FAIM2, CALCA, SAXO3, PREX1, URI1, RSPO3, P2RY10, UNC13B, CEP97, MYO5B, NKX3-1, APOBR, HLF, SPSB4, CTNNA3, PRODH, RAB17, STAT4, LGMN, MAG, RAG2, CHST1, CAV1, PDZRN4, CSMD3, KRT18, RTP4, ANKRD53, TMEM178B, PPP2R1B, LZTS1, GPR150, TPD52, FAM110A, RAB20, POU3F2, THBS1, HDAC1, SP9, LARGE2, TNNI2, TRAF3IP3, BCAT1, TNFRSF10C, ACOT4, UBASH3B, NFATC2, POGLUT3, MYOF, PLA2G2D, TTC28, POLE, GJA3, NRG2, XKRX, FCMR, ADCY5, TMEM244, SETD7, KCNK1, ARHGAP32, NMU, FAM50B, LAIR1, SLC16A11, CPNE7, GUCY2D, ITGB5, RAET1E, AHSG, TCEA3, LOC441239, PLEKHD1, TAS1R3, DMTN, DRD1, PTPN22, PLCB2, CDO1, PAPLN, LEFTY2, GARNL3, NUDT2, LRRC25, PPP1R17, CRK, NIM1K, ELOVL4, GALNT18, CCDC184, EPHA6, SEMA7A, MMP24, ANK1, TERT, CASP1, GPR132, HES3, LINGO1, PLPP4, CNGB3, SHISA8, KCNJ8, CNTNAP4, PTGER4, LST1, HPSE2, QRSL1, CDC42EP4, MT1F, RIMS1, FCER2, CWF19L2, REM2, LRP1B, QPCT, ZNF234, APOL6, VPS72, PIEZO2, ASS1, CRACDL, ADAMTSL2, NCAM2, ZNF630, MSX1, SV2B, INSR, TRIM55, LRRC53, GNG4, TNF, ASAP1, IMPACT, CD14, PTK7, NCALD, TUFT1, NPR1, MIOX, ICAM2, GEM, PRR18, LOC124903372, TP63, TTLL6, CYP2J2, RNF152, NTF3, SYNPO2, EFHC2, NSUN7, CCDC152, TUB, IGFBP2, SH2D3C, SRSF10, SLFN13, C5orf47, BIN1, SPTLC3, F5, EPHB3, GPR173, IL2, ZKSCAN7, BANP, PCDHGB5, ROR1, SLC26A1, GRIK3, OLFML2B, SULT1A2, LDB3, LRP2, SOX9, SYCE2, ADGRG5, PSAP, DUSP4, DDX41, DGKG, MFSD2B, SLC4A4, FKBP5, CBR1, NIBAN1, CD200R1, THNSL2, C19orf38, SAMD8, FOXA3, SERPINA11, RPS11, TOP1MT, PPAN-P2RY11, PTGR1, BMERB1, TSC22D3, SERPINH1, TNFSF14, IL15, PCDHGA9, RNF43, CDH22, TBXA2R, ASMTL, SH3BP2, IGFBP7, HACD4, WNT1, HSPA12A, VWC2, CRPPA, SMAP2, NUDT10, SLC68A1, ZNF773, LPAR5, SATB2, PIWIL4, RHBDD2, PCDHGA6, IGDCC3, AVPI1, RSPH4A, TNIP3, GPR88, SLC35G2, GALNT6, ADGRE5, MEIS3, UMODL1, RASGRF2, BBC3, ZSCAN23, REC8, VWA1, ZFP30, ELMOD1, ADAMTSL4, STUM, USP40, GSX2, GPATCH2, CASP10, IL13RA1, OSBPL10, IL40, ZNF32, CHRNB1, CCDC187, ITGB1, C1QTNF1, TLE6, DHH, THNSL1, BLVRA, MAP3K15, NLGN1, SLCO4C1, PTPRK, TRIM61, PDE1B, MARK1, XAF1, C3AR1, CCND3, AQP5, ARSG, IP6K2, ANKRD63, GGA2, SALL2, ZP3, MYRIP, TFAP2A, EMILIN2, SAMD12, RASGRF1, GPR62, RCN1, TCEAL9, HECA, PLAAT4, TCEAL1, CLSTN2, RAB13, SCN9A, SYT12, CCDC87, ALKAL1, BRD1, BEX2, SHC4, ZAP70, TBC1D8B, ZNF689, TEAD2, CACNA2D3, SPEF2, CCSER1, SLC11A2, RAB27B, NCAM1, KANK2, DGKZ, BCAM, SCIMP, SUSD3, CCDC73, REM1, SLAMF1, LRAT, PRRT4, REEP1, ANKS1B, FSTL1, GSE1, CACNA1G, ARHGAP39

Column: 12885_2019_5537_MOESM2_ESM.xlsx-H3K4_BL_vs_DLBCLneg-external_gene_name
Genes (888): NCKAP1, TRPC3, SCARB1, UBASH3B, DRICH1, IL20RA, POGLUT3, ELOVL4, DUSP4, RAB3C, ARMC5, NPB, ARHGEF39, C19orf38, CTNNA3, PCDHGA9, VPREB1, GFI1, ITGA9, GADD45G, GP1BB, NCAM2, SLC11A2, ZNF154, GALNT17, PBX4, HSPA12A, MAGI1, HSPA1A, C10orf67, SEMA5B, MAP3K15, FMN1, LUM, PPP1R17, RAG2, TNFRSF11A, ANKRD63, DLL3, BCL2L10, CDO1, ADGRD2, NKAIN1, ZAP70, MYO3B, LRRC14B, FOXI3, LARGE2, QRSL1, SLC22A17, PRKD2, NKX3-1, SNAI2, GPR132, CABYR, ANK1, ABLIM3, APOBEC3B, SERPINB6, EFCAB12, SERPINH1, GSE1, PDGFRA, BEND5, DDX41, HNF4G, SIPA1L2, KRTAP16-1, ARX, SLCO4C1, ZNF630, BAIAP2L1, CNGB3, NCF2, LST1, CPXM1, INSR, CCDC149, DNAI3, ZNF689, MID2, INTS12, STUM, IGFBP2, CELSR1, SYTL3, RAB11FIP4, KRT18, NUDT10, KDELR3, CTBP2, CASP1, EPS15, HES3, VAV1, PTCH1, SYCE2, ETV5, TOP1MT, RNASE6, ZNF532, TTC38, PCBD2, ICAM2, CCDC89, SPTLC3, FSBP, IFITM2, GARNL3, NOVA2, REM2, IGDCC3, NCOR2, SLURP1, SERPINE2, SYT12, TBC1D30, SOX9, MET, TBX21, GRIK3, PLAAT4, TBXA2R, OCLN, LRRC25, IL13RA1, URI1, ARHGAP39, SEPTIN5, ELMOD1, SIK2, SPX, EMILIN2, RASGRF2, JUP, GPR18, AK1, LTBP4, RIMS1, LAIR1, WIPF1, TCEAL1, ARHGEF28, UNC13D, MFSD2B, GPR88, RNF152, CHGA, TTYH3, TP63, KCNJ12, EVC, CRIP3, MSX1, IFRD1, BCAM, LRRC53, TM2D3, GIMAP2, SLC16A4, ZNF300, CYP26B1, LSM7, LRP2, SLC7A8, NADK, PIANP, C3AR1, TCFL5, CEMIP, RNF130, VAMP5, ACTL8, GALNT18, PTGR1, SHISA8, GNG8, CD14, BCL11B, KCNB2, KLRC3, C5orf47, SAXO3, CLSTN2, CYP1A1, HOXB9, IGF1, GET4, HACD4, KCNC1, VWA1, MT1B, SAMD8, PCDHGA6, CBR1, LHX9, BBC3, RAB13, RIN1, PPP1R3G, C1QL3, RMI2, PTGER4, FBXO47, PREX1, BCAT1, CCDC184, XKRX, PPP1R1B, APOL6, DLG3, GEM, TBC1D8B, SLC35B2, CDH22, SNAI3, SLC16A11, EPHA10, RLN2, TFDP1, FHDC1, TPRN, C1QTNF1, CASP10, FOCAD, DGKZ, PYHIN1, RAB33A, GATA6, RANBP3L, ASAP1, PLEKHD1, SV2B, FNDC5, TTC39C, GDF7, CCDC73, F13A1, LDB3, MEGF6, ADAMTSL2, ANXA6, EPHB3, ZNF444, ARSG, FAM177B, ARMCX4, ADCY5, SLFN12, EPHB2, TNFSF14, STAC2, SHISA9, INA, TSC22D3, P2RY2, SPINK2, TLR7, C2CD4A, GXYLT2, KL, S1PR2, TFR2, CHST1, CCDC177, METTL9, GBP1, SLFN13, GASK1B, MC4R, NT5E, DNAJB6, FLNA, SLC1A3, SPSB4, CD52, CRPPA, C2CD4D, ANGPT1, MYF6, CRK, SLC24A3, IFIT3, APOBEC3G, WASF3, USP40, SYN3, ZC3HAV1L, CYP2J2, ESAM, SLC9C2, LANCL3, GDF1, CILP2, SLC26A1, CCND3, NAP1L5, CHST6, ZNF595, FAIM2, PCDHB7, FOXE1, VCAN, ECEL1, CSMD3, TMEM244, SAMD12, SH3BP2, PRXL2C, NUDT11, SRC, PCDHGB5, GAD2, MT1F, PLEKHH2, AVPR2, JAM3, SYT17, GREM2, RNF43, KCNJ8, SLAMF1, ANKAR, SPP1, QNG1, FAM120B, STS, H3C6, ASMTL, LRAT, TMEM74B, FAXC, NUDT2, THRB, BACE1, FAM163B, PIEZO2, SERPINA11, S100A2, TRIM55, RSPH4A, CCDC87, PVRIG, CFAP300, ADGRL1, SMIM45, ERN1, C3orf38, RPS11, AEBP1, SRRM3, TYW3, PCDHGB3, PRKCH, PTK7, GRIN3B, COL11A2, FCHO1, HOXA5, SAMD4A, BLVRA, CH25H, H2BC3, NMU, CYB561, KRTCAP3, METTL27, SLC6A4, RAET1E, SEMA7A, STAT5A, DAND5, CD200R1, LFNG, TRIM59, TAMALIN, SOAT2, NBEAL1, CYS1, MTUS2, TACC2, CRH, NEDD4L, TRIM61, GRTP1, TMOD2, IGFBP7, DHH, UCP1, ZNF234, PLPP4, GM2A, LY9, CACNA1G, PM20D1, SETD4, SP9, RASGRP2, LGALS9, NXPH3, DDO, SETD7, EVPL, OVOL3, HDAC1, SLC1A1, EFHC2, CASP4, PPAN-P2RY11, SYNPO2, TUB, FES, THBS1, GUCY2D, SYNE4, SLC48A1, CEP112, RTP4, PTPN22, TMOD1, RGS4, ANKS1B, TPD52, PRMT1, ACVR1C, FPR2, RAB17, GRIN2C, TREML2, KCNK1, PPP2R1B, ARHGEF25, TNFSF15, RAET1G, TTC28, SLA2, TSPAN14, WNT9A, EID3, CD44, TBR1, HBM, TFAP2A, RNF220, BEX2, EVC2, TMEM130, ZSCAN23, CEP85L, TNNI2, FSTL1, BCOR, MIOX, SUB1, HTATIP2, KLRD1, NAIF1, SCN4A, XDH, MAMLD1, NCALD, ZNF329, NIBAN1, AHNAK, TOGARAM2, EPSTI1, NCAM1, HSPB1, DMTN, EVI2B, SULT1A2, WNT1, MAP6, MARK1, GPR150, GPR82, ADGRG5, ADAMTSL4, PSAP, FNDC4, NSUN7, LAT, ATP6V0A1, FOXO3, HGF, STAT4, RMI1, TBXT, COL8A2, TTC22, GJA3, CEP97, ARHGAP10, TMEM158, ZNF221, GABBR1, FPGS, SHANK2, ETV1, TMEM178B, SLAMF7, CDC42EP4, SUOX, RTL6, TCEAL9, LEFTY2, DISC1, SLC5A5, CWF19L2, ADRB1, SUSD3, FCER2, GGA2, RAB20, IRAG2, IL15, PRR18, CCDC85A, NIM1K, C1QTNF5, PLA2G2D, GNG4, UTRN, THNSL1, DVL1, DTX3, IL2, SALL2, PEX10, KCTD8, LIN28B, KCNN2, ZNF789, ADRB2, NTF3, SMIM24, VPS72, CYTH4, TLE6, VWCE, NPR1, PIF1, TTLL6, IMPACT, PLEKHA4, FNDC10, APOBEC3F, GPC5, ZP3, PCDHB12, HELZ2, S1PR3, GALNT6, DMRT1, DLX3, CNN3, SH2D3C, CAV1, NLRP3, IL22RA1, SPOCD1, P2RY13, ALYREF, HBS1L, TAS1R3, SNPH, AS3MT, GOLGA8B, FCMR, LIMD1, KLRK1, ZNF257, SRSF10, SMIM5, SLC45A1, CACNA2D3, C20orf96, KLRC4-KLRK1, NCS1, GPHN, KIAA1671, MTSS2, EXPH5, MAG, HECA, LRRC75B, TGFA, CLDN3, ZNF629, CARNS1, PIWIL4, GSX2, ZFAND1, ZNF197, ART3, CHRNB2, TNF, GIPC1, UST, ITGB1, AQP5, FKBP5, TCEA3, MMP24, RASAL2, TM6SF1, ZFP30, BANF1, SLC68A1, IL17C, NID1, MEIS3, CCSER1, ZKSCAN7, PDZRN4, VWC2, IRF6, ADD2, ITGB5, SCN3B, FUT4, IL40, PDE8B, SCN5A, DND1, HMX2, CTHRC1, KCNQ4, RGS9, CADM2, TEAD2, ALDH4A1, MCOLN3, CC2D2A, RGS7, BTC, NDRG4, BIN1, CHRNB1, GPR173, RCN1, VXN, H3C13, ENPP7, SCIMP, GPR135, AKR1B15, IP6K2, GAREM2, CCDC183, RHBDD2, REEP1, HAP1, SPATA18, ARGLU1, MYOF, GNG13, CNTNAP4, KCNK12, GPATCH2, CD302, DLX5, PC, SELPLG, COL9A3, FOXA3, IFI44L, DRD1, PTCRA, MYRIP, PDLIM1, KIF5A, UNC13B, GNG7, ANKRD53, DIO3, TRAF3IP3, GP5, IL2RG, CALCA, RUMY1, NT5C1A, POLE, SV2A, CACNA1S, SPATA6L, GSC, ZNF292, ZDHHC1, ZNF57, LRRC4, CHRNE, C17orf107, EDA2R, REM1, ACOT4, TAGLN3, NLGN1, CLEC11A, TMEM178A, ITM2C, SUGP2, LGMN, CCDC152, DDX11, HOXB5, FUT7, KANK2, PDE1B, RHBG, LZTS1, PTPRK, DBNDD2, DLL1, AIF1, KCNH4, CDK20, RSPO3, CD300A, MELTF, LRP1B, RSPH9, TNFRSF10C, POU3F2, DGKG, H2BC18, THAP10, APOBR, MX2, PRR15L, NAPSA, RAB27B, LPAR5, ANK3, CDKL2, FXYD3, MYO5B, SEC11C, ASS1, NRG2, NR3C1, PCDHB10, HLF, SCN2B, DLK2, CCR6, SHC4, CHCHD10, EFNA1, NKAIN2, BANP, AMOTL2, AICDA, SNRNP25, GPR62, NNAT, REC8, INF2, PSTPIP2, GPR183, TUFT1, ELMO1, HAAO, PLCB2, STMN3, KCNQ3, BEX5, RELB, CAPN12, ARMH1, PAPLN, RBMS1, ABCA10, ADAT3, DENND5A, NUB1, YEATS4, ASB16, TLX2, TTC24, CPNE7, FAM50B, S100A6, EDN1, FRZB, LCN8, TERT, GRAMD2A, ALKAL1, LINGO1, GALM, UMODL1, CDK18, TMEM92, VWA5A, CEL, ZNF518B, PHLPP1, HTR3A, ZNF32, TENT5A, ARHGAP32, DNAAF11, PRRG4, ZNF773, CCDC74A, VPS4B, ST6GALNAC6, LZTR1, SCN3A, HPSE2, NOG, FAM110A, P2RY10, F5, PRRT4, ARPP21, SPACA4, PCDHA8, TSPAN12, THNSL2, SLC35G2, TEAD1, DDX3Y, TNIP3, CKM, PILRA, AVPI1, PERP, MRPL34, XAF1, HES5, SOX4, HNRNPLL, CDRT4, RNLS, ZNF433, PHLDB1, ZNF610, HOXC8, FRAS1, LCK, TMT1B, CIART, ODAPH, AFAP1, GPNMB, ALKBH8, FRMD5, SATB2, BRD1, PMAIP1, ILDR1, SPEF2, ZNF540, TCEAL3, SCN9A, GSTM2, NEURL3, TMEM235, GMPR, ESPNL, SLC4A4, PDZD9, KLHL30, QPCT, FHIT, ROR1, EPHA6, CEACAM7, RASGRF1, OSBPL10, WSCD2, AHSG, DSG2, GGTA1, IFI44, NFATC2, PRODH, THTPA, CRACDL, HEPACAM2, PROCR, OLFML2B, SMAP2, BMERB1, C3orf62, OGDHL

Column: 12885_2019_5537_MOESM2_ESM.xlsx-H3K4_DLBCLpos_vs_DLBCLneg-X
Genes (552): DLGAP1, DENND3, LGALS3BP, MACF1, GLB1L3, LY9, HNF4G, H2BC26, HSPG2, GJA4, SRC, ITM2C, FBLIM1, ENTREP2, CASR, SOX2, C11orf58, JAML, BEND5, FOXH1, LRRC7, SLC22A31, MYO3B, DUSP23, CD8A, ETNPPL, CPLX1, TSHZ2, ACOT11, TNFRSF4, FGD3, PRR5, PSMA8, CYP27C1, MAB21L3, COL6A2, ITM2A, SYNPR, TPD52, SHANK3, ZNF462, KCND2, HAPLN4, RASGRF1, PPP2R1B, PTK2, EDA2R, CRIP3, C17orf107, JPH2, HHIPL1, ZNF420, APCDD1, BIN2, GAP43, PRRX1, MET, XAF1, SIGLEC10, SPINK6, CSMD3, TEX48, COBL, LDLRAD2, DTNA, IFFO2, NUBP1, TFAP2A, AIFM3, PARM1, LRFN5, EVI2B, IGSF9, LFNG, DHH, EMID1, HPGDS, HERC5, KLHL35, SGPP2, SULT1A2, RNASE6, SKAP1, USP36, GNG8, LRRC53, GDF15, DRC5, ZNF334, KCNQ2, ADAMTS14, TNNI2, MESP2, TNFRSF8, CHCHD10, GLT1D1, TNFSF14, RAB13, RCSD1, FCRL3, SYNGAP1, SMAP2, DLG3, SEC24A, KCNN4, C2orf72, CAVIN3, L3MBTL4, GAL3ST3, WDFY3, RAB17, BEX5, RHCG, TREML2, FNBP1, SYTL3, GRID2, PTGER1, STAT5A, NLRP7, ACOT12, PNMA8A, CDRT4, SYNPO2, GM2A, TFPI2, ASB10, GASK1A, RMI2, PRRX2, MAB21L1, IQGAP2, STXBP5L, INAVA, AFAP1L1, ODAPH, APBB1, GPR25, ZP3, KLRK1, SERPINH1, LOC102725191, PTCRA, ABCC12, SCN2B, LYPD6, SYT17, H2BC3, GNG11, HCN1, P2RY10, LYPD1, GPR85, CNMD, DUSP9, CNGB3, TRIM55, KLHL30, IGF1, EPHX4, LDLRAD4, ANKRD60, ARRB1, SPRY3, TRPM4, KLRC4, MYOF, SMIM45, FYB1, HOXC8, GPRIN3, SIGIRR, SMPDL3A, THSD7B, LDB3, NCR3, PCDHB7, NTF3, DUSP4, C3orf38, ACP5, TEAD1, PDZD4, ZNF232, PRSS56, ROR2, HECA, GSX1, ATP2C1, REC8, CACNG5, NID2, AKNA, ABCC8, SRRM3, CDHR1, ADAMTS2, ENPP7, ACADVL, WSCD2, GPHRA, FSBP, ME3, DZIP1, PYHIN1, APOBEC3B, PPP1R14C, BRSK1, CABYR, SGMS2, AIF1L, SLC2A3, PALM3, LZTR1, GIMAP8, SRGN, LIPG, EMILIN3, TP63, B3GALT2, RAX, SYT1, TP53I11, DLGAP4, SCN9A, PRSS3, S1PR5, ADGRE5, AFF3, ZNF467, IRF9, ZNF689, HNRNPH1, ZFP2, IL18, SMAD1, PRKG2, FCMR, SQOR, LPAR1, CADM1, PTCH2, MRAP2, ETV5, CLDN3, DIPK1B, KCNH4, CACNA2D3, KCNN1, DHX58, GPR15LG, OSBPL10, LCTL, SPNS3, VPS72, PRR36, KBTBD12, NKX1-2, NKAIN1, FGF7, CKMT2, SLC11A2, CD82, PECAM1, PDGFRA, NADK, AKT3, CHRNB2, GNG13, MAP6, EPHX3, IGFBP3, CLMB, AK5, HS3ST5, FAM131B, GALM, SEC14L1, ADCY4, KDM6B, ART3, C19orf38, RARA, ARGLU1, PCDHGA1, NACAD, NKAIN3, MYO3A, MERTK, SEMA3G, KCNJ12, IP6K2, TLCD5, SLC5A5, AMN, TOX3, SIM1, EPHA7, IGFL4, CERS6, OVOL3, PHF21B, MAG, TRAF3IP3, ATRNL1, MYRIP, CTXN3, ACSL4, INSR, ARHGAP6, SLC16A5, EPHB6, LUM, F5, NPTXR, AIF1, CD1C, CRK, MT1B, AQP5, SHISA9, MAOA, FIGLA, LRRC24, TLE1, HPCAL4, SH2D4A, TRIOBP, OGN, METTL14, SUB1, ADGRG5, TBXT, ASB16, CCSER1, CREB3L1, LAMB1, SLIT2, GUCY2D, NCF2, LGR5, GJB7, ZNF853, TTC39C, PSD3, HBS1L, SH3PXD2A, P2RY13, TMIGD1, HEPACAM2, C3AR1, CAP2, ZNF365, SDC2, CLPSL2, DNAAF9, H4C12, HS3ST4, FGF18, PREX1, ADRA2A, GPHN, BCL2L2-PABPN1, PEAK3, ALDOC, KCNA6, BICC1, FRRS1, HPSE2, CCDC178, VAT1L, CELSR3, KCNQ1, CAMK1, VXN, SDK2, RGS4, CNPY1, SPSB4, HHIP, SLC9C1, CPNE7, MATN2, SLIT1, LRRN1, STS, NME5, IL11, TSPAN11, COL12A1, ASS1, SIK2, VGLL4, SAMD8, RHOBTB1, EBNA1BP2, CCDC73, TFDP1, PHLDA3, AJM1, PLK2, TMEM43, ZNF444, VASH2, ZNF217, ESRP2, TM2D3, VWC2, IFI44L, FLNC, MT1E, SMIM18, PROCR, CBLN1, RGS11, MYBPHL, MYBPH, UBE2QL1, PPP2R3A, RHBG, UCN, RBM20, ARMH1, SMTNL2, EPHX2, RXFP4, RORA, FCER2, LRRC14B, FN3K, ARPP21, CSGALNACT1, TMEFF2, NSUN7, SERPINA11, RAP1GAP2, DMRT1, SPARC, APOBEC3G, PDZRN4, CRHR1, PCDHGA6, FGGY, AHNAK, SEMA3D, KIF5A, LIPC, TNFRSF10C, GGT6, ADRB1, ANGPT2, GPR132, MPP7, LEMD1, SETD7, TTC39A, MC4R, NGB, SEZ6L, PGF, PNPLA5, PPP1R14A, MOB3A, SERPINE2, CES3, ITGA11, ACRBP, REM2, USP44, BCAT1, LHX2, STX1B, BMERB1, OR2AK2, NOTO, RAET1E, SMIM10, PCDHGA4, MDFI, SIX6, SLC9A2, NHLRC1, TNIP3, SERPINB9, STMN3, PNPLA1, MYL9, DIRAS1, SELENOV, C12orf42, HOXD10, TM6SF1, RASGRP4, COL1A2, HOXA5, GPR162, AEBP1, SNRNP25, SLC12A8, NUDT2, CCDC85A, CGREF1, C1QTNF2, DSCAML1, GPR173, ZNF665, BMX, PDE8B, BCAN, GRAP2, FAM163B, GGA2, CLEC14A, TRO, PCDHB12, AICDA, MLLT11, TNFRSF11B, KCNMB3, CREG2, SLC26A1, RGS18, LRRC25, PRKCH, LAMP3, SLC16A2, BOC, TNF, ECEL1, FES, IFTAP, ANKRD45, HS3ST1, KLHL4, GNG2, KIF6, LCN8, SATB2, POMGNT2, DEPP1, CD200, PRR15L, SELPLG, CHST3, ROR1, LIN28B, PDCD1LG2, AKR1B15, IL40, SLAMF7, CCR6, UMODL1
